Gene lists read by software from the paper's tables and supplementary files (Rummagene). Names were converted to human gene symbols, whatever the organism studied; row order is not kept.

Genes (11): ATP5PF, F10, F11, F12, F2, F3, F5, F7, F8, F9, PSMD1
Column: 12909_2021_Article_2565.nxml--No; 12909_2021_Article_2565.nxml--Item
Caption: As shown in Table **4**  Multiple linear regression analysis with collinearity diagnostics. For each coefficient, corresponding standard error was reportedF1F2F3F4F5F6F7F8F9F10F11F12F13F14F15S1

Paper: PMC7908732
